Source: Rummagene, which extracts columns of genes from supplementary tables. Genes are given as human symbols even where the study used another organism, and not in the table's order.

Genes (50): ACKR3, AREG, C16orf54, C5AR1, CANT1, CD83, CDKN1B, CEP85L, CREM, CYTIP, ELANE, EREG, FAM110B, FFAR4, FOSL2, GEMIN4, GPR183, GZF1, HAS1, HBEGF, HERPUD1, HSPA1B, ICOSLG, ID3, IRS2, LYL1, NAT9, NDEL1, NEDD9, NFKBID, NOCT, NR4A1, NR4A2, NR4A3, OAT, OLR1, PDE4B, PLAUR, PLK2, PPID, PRDM1, RAB3A, RILPL2, RNF145, S1PR3, SLC16A6, STK17B, THBS1, VEGFA, ZNF331
Column: mbio.01979-21-st003.xlsx-Sheet1-Unnamed_0

Paper: PMC8725591
